Paper: PMC6138674
Source: Rummagene, which extracts columns of genes from supplementary tables. Genes are given as human symbols even where the study used another organism, and not in the table's order.

Column: 41467_2018_6268_MOESM7_ESM.xlsx-1-Unnamed_3
Caption: City, CA. The primer sequences used for real-time PCR are listed in Supplementary Data **5**  Supplementary Data 5
Genes (10): IL12RB2, CDH2, STAT2, MRC1, IL12A, IL6, IL10, STAT4, ANGPTL4, CCL18

Column: 41467_2018_6268_MOESM3_ESM.xlsx-M2M1-Unnamed_1
Caption: by regulating epithelial plasticity since accumulated evidence supports the role of MET in metastatic colonization**1**  Supplementary Data 1
Genes (2381): OR4C45, THAP8, SKA1, CHRDL2, HOGA1, ABCC8, SLC22A1, CSF1, PHKB, DBT, NCAPH, OASL, AMBP, TUBAL3, GK, IGFL2, GNAO1, TFCP2L1, AMOTL1, NTRK3, PHLDA2, CCNL2, TM4SF4, TPH2, BANK1, SUCLG2, MFSD2A, ULBP1, CXCL8, PCDHA4, DCDC2, GINS4, TGM1, HSPG2, FGFBP3, AKT2, NTF4, PCDHA12, PCDHB14, SERPINB8, CACNA1A, FICD, TCF7, IFNA10, PLEKHA7, RBPMS2, SSPN, GAREM1, HGD, HTR2A, SLC7A7, FKBP14, SERTAD4, XIRP1, CYP2U1, ACOX1, AKNAD1, PLPP1, ARFGEF3, AMHR2, KIRREL2, HLA-DMB, SMOC1, PSMB8, CPNE2, TRIM2, KIF14, WNT3, PDE8A, PLEKHA4, DDB2, MPC1, UBQLN1, ODAPH, CAMK2N2, RSPO3, MYLK, GK2, DDIAS, ZDHHC23, IL1RAP, MTSS1, PORCN, CSF2, FRMD4A, CYP4F12, DPPA5, SPP1, PID1, SOBP, TMEM132A, IMPA2, JAGN1, GPR87, ARHGEF25, RERG, PLEKHG4, CSF2RA, PAX7, CDR2, SFRP4, SLC35D4, CENPB, SPANXB1, REEP2, HYAL1, CREG2, TIMP4, IPMK, UBD, RCOR3, HOXC8, HOMER3, CBR3, SYNJ1, RFLNB, CEP55, HP, DTX4, NHS, MTRES1, TGFA, RRAD, NMB, UQCR10, ENTPD2, TRIM29, MB21D2, BCAR3, CACNG7, DIO2, GSDME, B2M, NEURL3, MARCO, FOXM1, NRF1, CYP2C19, C2orf15, ORM1, MTURN, CLCF1, CHST3, CHST1, SLCO1B1, KIAA0319, DHCR24, HHLA1, ADAMTS9, KLRC3, DLEU7, PCSK9, OAS3, GLI2, DAND5, RASGEF1C, DIP2C, NCOA3, HMGA2, HAND2, INHA, CDCA4, SPOCK1, BLM, KITLG, PYCR1, PLSCR4, EFHD1, CCR8, ZNF521, ANXA10, TMEM120A, SORCS2, DMRTA2, C1QTNF6, CENPI, KRT18, EDAR, S100A8, FRG2B, MAP3K5, OR52M1, PRSS2, SLC7A2, IFI16, DAW1, WNT6, PTPRF, FARP1, GLI1, ZFP92, FLRT3, AQP3, OR10S1, EHD3, EPAS1, TGFB1I1, TENT5B, LYRM1, SMOX, PRR29, MMP1, ENO2, ENOX1, FBXO2, CSRP1, CHGB, RAB11FIP3, OR7G1, GLIPR2, IDH1, RTTN, CLYBL, TMEM37, HSBP1L1, CASTOR1, STX1B, DUSP1, PACC1, SLC35G2, ARHGEF40, MAFB, H4C13, CARD9, KIRREL3, RBM24, ANG, PABPC4, FGB, PDE6A, SEC31B, GGCX, CERKL, SEC16B, CGN, RMI2, FOXO1, EPHA3, CHST10, ASB10, GMPR, PHGDH, CMKLR2, LCN2, CALHM6, SACS, MTFR2, SHISAL1, NABP2, PHLPP1, ANXA8L1, UGT1A8, KRT6A, ITGB3BP, KLF4, AP2B1, MLLT11, CNIH3, RNF150, CUZD1, PLA2R1, MAP7, COX11, PI15, ANTXR2, NRG2, ERLN, CCDC80, CCL26, NKX3-2, NINJ1, NBEAL2, HNRNPH3, CKS1B, CCL2, ASB2, BRD9, CDR2L, SLAIN2, SVEP1, PHC1, PADI1, ZCWPW1, GTF2I, ISG20, PPP1R16B, HMGB3, LMTK1, MYBL2, CHKA, PHF5A, CFD, SLC48A1, MOV10L1, ADGRL2, GPR143, ATP1A4, TBC1D2, PLEKHH2, LEF1, FBXO27, ARG2, EMP2, PLAT, PRKAG2, TEX30, RXRA, HLA-E, P3H3, ZWINT, PTGS1, CORO2B, NR0B1, VAX1, COXFA4L3, ABCB9, GTPBP2, TLE1, TRAF3IP3, NIBAN1, WDR54, RND1, MAPK13, ATP2A1, PTTG1, ECI1, AXL, C2CD3, RBL1, TNS2, ANKRD37, TFPI2, FGFR3, CNR1, UQCRC2, NID2, SCN1B, POR, ETS1, RUNX1, BASP1, ZYG11B, KIF23, CNOT2, BEND7, TNFRSF9, NFKBIZ, CLGN, TOP6BL, ISYNA1, UGT1A6, SH3GL3, IL4R, HASPIN, LMTK3, PARP3, IP6K3, RFC2, ANK3, SAA2, RAI14, MTHFD2L, AOC3, SLC24A3, GBP1, SP140L, IL22RA1, PDK3, DEPDC7, TMEM158, PDE10A, SLCO2B1, PAPPA, SH3RF1, MT1X, CLEC4D, MGAT5B, H2AC13, CPS1, CXCL6, HES2, AFF1, TLR2, THRA, CPEB1, RAB31, CENPH, IFFO1, TMT1A, CFAP53, PNRC1, DUSP16, NOL3, SELENBP1, RETREG1, KLF9, SCNN1A, JAK1, EPHB2, LY6D, EFNA1, DOCK5, SGO1, IL32, CDCA5, POLA2, GIPC1, TM4SF19, CLEC7A, SLC44A2, CHGA, SCN5A, SETD5, SHROOM2, IGF2, GRB10, FAM131A, RIPK4, ARHGAP11B, PAPLN, ARHGEF2, DAB2, STC2, MAOA, CMPK1, OAF, TG, HTRA3, COL6A5, SP9, MERTK, HMOX1, STARD9, GATD3, HIPK2, IL1A, CLASP1, TRIML2, ANXA4, ALDH6A1, IL1R2, TMPRSS3, VEPH1, PLA2G12A, EVI5L, HERC5, CSGALNACT1, SH2D2A, CCL5, SFMBT2, LCE3B, PPL, AUH, SERPINA10, IL18, SCNN1G, PXMP4, RBP1, PLIN2, KLHDC8B, REPS2, DRC10, RALYL, CHRNA5, PRR15L, NCEH1, REM2, GREM2, ANKS1B, MELTF, MIMS2, ALDH7A1, BMP7, MCM7, SOCS1, NR1D2, MSMP, JAG2, XAF1, ALPP, TSGA10, CDON, COL16A1, OR2G2, ANLN, RNASE4, MXD4, HINT3, PROSER2, MIA2, RAB34, RHPN2, CAB39L, GJB3, TMOD1, VCAN, FETUB, HPX, PNPLA7, TRIM31, RPRML, CDCA7L, POF1B, ANK2, LHCGR, TGFB2, TPBG, SLC9A1, HAO2, DCAF15, RNF182, JAG1, GPR161, NR6A1, SLC14A1, LARP6, DPYSL5, MTHFR, STK17A, UNC5B, ADGRG1, PPP2R3B, VGF, STC1, IRF1, CYB5A, KCNIP3, SHROOM3, TTLL7, JAK2, EFCAB3, RUNX2, NR1H4, OTUD7A, PSMC3IP, GDF15, ETV4, KIRREL1, PLCE1, CPT1C, CSRP2, PLD5, RAB3B, CFAP251, CA9, PPIC, CCDC69, HLF, VSTM2L, LOXL2, FRMD6, LPIN2, PRPS1, CXADR, GSTA4, POLE2, EBF1, TNFSF13, GJB6, MACF1, HACD4, TNNC1, INPP5D, CLMN, FGL1, LGALS3, AMIGO2, KIF26A, ECM2, SLC45A1, PLK3, KNL1, ABHD11, STEAP1, GALNT1, PI3, DYNLRB2, DOK7, AURKA, NAP1L2, CCNF, FOXL1, PFKFB2, ABCA10, DIAPH3, PIP, CREB5, MLXIP, ITGA10, DDX60, ITPR3, FGG, CYS1, GRAMD1C, XDH, HAUS6, VGLL3, HIRIP3, TFAP2C, ZHX1, MEGF9, S1PR3, PATL2, PACSIN3, LCN6, ARSI, ECM1, ADAMTSL2, ERFE, ITSN1, GSTK1, PNPLA4, BCHE, ERO1A, MALRD1, CRY2, RTN4RL1, NR4A2, PCGF5, GALNT2, LHX1, EXD3, PNLIPRP3, TMC5, CLDN3, GLDC, ELOB, PPARGC1B, FAM89A, PHLDA1, MMP2, GDNF, HHIPL2, MYL5, PRDM1, CP, PLK4, PXDN, APC2, APOLD1, TBPL1, DUSP6, OGDHL, KCNB1, CRH, HOPX, TNFSF9, FAS, GLYCTK, RAB40B, CIT, HIP1, SLC1A4, TMEM106A, ATP5F1D, POU2AF3, QSOX1, FLRT1, BMPER, CACNA2D3, FANCG, VSIR, JADE1, C18orf54, NANOG, ARSJ, TROAP, RFC3, NEURL1B, MEX3A, GPC1, MSX1, TNFRSF12A, BMERB1, PRUNE2, ACOX2, EEIG1, SPANXA1, CFAP300, SHB, KLRC1, ATP13A3, AURKB, ELOVL4, KRT222, CIMAP1B, KIF15, NOTCH4, ETNK2, SEMA3A, SCG5, NMNAT2, TIPARP, SMAD3, GNG4, MAN1C1, PAK1, PMEPA1, ADRA1B, BRCA2, COCH, PPFIA4, DMBT1, GOLPH3, C3orf18, HOMER2, ELL3, PRDX6, IVD, ECT2, ALDH2, GBP5, HRK, GFRA1, CD3G, HAS3, PRADC1, ASGR1, BARX1, MAFK, SACK1B, ADAM19, RIDA, BDH1, COL22A1, TGFB1, IL36A, SLC8A1, DRC12, ATP8A2, KNTC1, DEFB124, ITGB3, DLD, FOXO3, ACER3, GK5, SBK1, GSG1, BEGAIN, QTMAN, RADIL, MTBP, H1-10, H1-0, ARHGAP11A, NT5E, SRC, UHRF1, MGST3, PRIM1, LRRC49, ZWILCH, XK, TBC1D22B, EPOR, C1orf54, RIBC2, H4C2, TIMP3, ASB4, BICDL1, THBD, KCNJ16, SLC16A5, GATA3, PAOX, CHST11, TNFRSF14, PPP1R15A, ABHD2, DDX11, FAM117A, ADCK2, ICAM4, KIF7, IL6, BTBD16, ORM2, IL6ST, LRRC66, PIGQ, TSPYL2, FAAH2, PSKH1, ARNT2, AMOTL2, GBP3, MICB, RHEBL1, KCNK5, EMP3, SERPINE2, PHACTR3, TAF1A, IKBKE, RTP3, ZNF541, PLEKHN1, SMC4, NEDD9, SPC25, TDRD9, GPX2, GADL1, TSPAN5, CYP26A1, MMP7, TLCD2, KLRG2, GPD1L, GOLGA7B, FBXL2, RAB27B, PPP1R13B, NTS, DCN, GALNT4, LIN7B, PNMT, ARRDC3, SGK1, CST3, CDK1, ARL4C, FST, TMC1, IGSF1, DNAJC3, CXCL1, NNMT, TC2N, KIF5C, AMN1, RAB11FIP1, PHF21B, FAM20C, CAMP, VPS13B, MTCH2, VRK2, CLIP2, CIDEC, ZSWIM4, LNX2, ACSL5, H3C2, PTP4A1, SH3PXD2A, TACC3, PDE4B, DDX10, ZC2HC1A, CST1, COL4A3, OSBPL1A, C3, BBS1, KLHL23, C6orf58, TRAM1, LAD1, SLC4A3, KDM4D, RARRES1, UBL3, CENPE, PDE4DIP, SORD, NCCRP1, GRAMD4, SLC22A4, C5orf47, TSC22D1, ARL4D, NRIP3, FAM3C, SHCBP1, FAM162B, DRAP1, CDCA3, SPTLC3, HSPA12A, CALCOCO2, C4orf33, SAA1, SLC16A2, SLC7A8, CPN2, PISD, FEN1, OLAH, TMSB15B, ENAH, PRELID2, ADGRG2, PDLIM5, ANKRD2, IFI27, ISL2, SLC16A12, CPA4, GPM6B, HIP1R, G6PD, NDC1, PTHLH, CFLAR, IL10RA, C11orf91, PIWIL4, PTX3, TNFAIP6, BUB1B, TMEM229B, FAP, TSPAN19, TMEM130, STON2, GRHPR, S100A4, LIF, ICAM1, TMCC2, ATRIP, DMTN, ALPK2, LMNB1, NPR3, CYP2C9, FKBP11, BTG3, STK39, SPAG11B, FAM43B, AKT3, TCIM, CDKN2C, NUDT11, SERPINA3, TOX3, STMN3, SYT13, OGFRL1, NFIB, PPP1R14C, CCBE1, EHD2, CEP70, IHO1, TIMELESS, ARL14, ULK2, SLC9A9, ADGRV1, CSF1R, ALDH3B1, EFEMP1, GRM6, TSHZ3, UNC13D, RNF216, MAD2L1, JADE2, SEC24D, SCPEP1, SLAMF7, REEP1, DAPK2, ASB13, ZFP36L2, SBSN, SCAF4, ATOH8, PLXNA2, LRRTM2, TMEM63C, PDZD2, CRB3, DUSP5, CDH1, LRRC8C, E2F7, ZNF503, DDIT3, MELK, PLCB4, CCDC198, AMY1C, TLR6, FBXL16, FBLN5, SPEG, FNIP2, PLXNB3, MTHFD2, RGS9BP, APIP, BPNT1, PTAFR, LOXL1, DCUN1D3, SPINK1, KCNG1, APP, PRR5-ARHGAP8, GBP2, H3C15, UPK1B, ABCA7, PTTG2, DGAT2, RPS29, ZPLD1, SMS, TAGLN, OBSCN, STRA6, IGFBP3, BST2, KCNQ1, CAPRIN2, CHI3L2, KYNU, EAF2, E2F1, TXNIP, LMAN1, E2F8, SUSD3, ASNS, DGLUCY, CHCHD7, HPD, ATOSA, MAP3K12, LHX2, GALNT9, CNGB1, BPIFB1, LCE3A, TMEM156, DLG3, SH2B3, ID1, FOXE1, MEIG1, PDE5A, IMPACT, NCF2, BRIP1, ANK1, TMC8, C6orf52, PLOD2, FGA, EFR3B, KRT4, ERO1B, DLX2, VWA8, TANC2, ZIC2, LAMP2, TPD52L1, PRKCZ, HSD11B2, PRKD1, CAV2, SCGN, TOR4A, LOC728392, CTSZ, PLEKHA2, IL1B, MMP28, DBNDD2, STK32B, H2BW2, TIPIN, GPR19, WNT5A, GFOD1, EDN3, OVOL2, USP9X, HSD11B1, SLC25A37, PIGZ, BCL6, APOC1, SDS, B3GLCT, PBX2, PYGB, DNAJA4, JAKMIP1, PROC, MAFF, TNNT1, CXCL3, CFAP69, AP1S2, TBC1D3B, SVIL, ANXA2, TMEM106B, SGK2, PLEKHG5, C14orf132, KIF3C, ADSS1, ATP1A2, TMSB15A, VEGFA, TSNAXIP1, ARSG, MFAP3L, VNN2, PAQR9, SNAP25, ZNF653, CCDC33, PPARA, CYP39A1, CLDN1, MYEOV, APOL4, IL1R1, ACSF2, DEPDC1B, BTNL3, DEPP1, CYP4F22, OR8H2, HACD1, UPP1, H1-5, LIFR, ARAP3, FEZ1, SIDT2, LAT2, XAGE2, MOV10, RFTN1, LACTB2, AANAT, PSAPL1, TSPAN7, ZNF827, ITPR1, RHOV, OBSL1, PIM3, RHOBTB1, AREG, NEK2, TIMD4, PIK3CD, PAQR6, HLA-B, SLC26A2, NHLRC3, DPYD, EGF, HERC3, CFAP20DC, MYB, CAPG, COXFA4, COL4A4, SAPCD2, SCARA5, PADI4, RASIP1, ARID3A, MSC, PDP1, RNF128, C4orf46, AS3MT, PDLIM2, C1QL1, CEBPA, PPP1R1C, SACK1C, OXTR, NPTX1, MYZAP, TRPA1, UBE2S, KRTAP4-1, EFNA3, ITGB8, POGLUT3, PEX11B, DCBLD1, CA2, COBLL1, VAMP8, STARD13, CORO2A, BACH1, SSBP2, SLC16A10, RFC4, WDR62, STN1, ZNF605, BATF2, ANKS6, SLC10A1, ARF6, PKMYT1, RNF32, MEIOB, HMGA1, CACNA1H, TUBG2, ERGIC1, SLFN11, NSD2, FANCA, KIAA0232, LLGL2, DRC8, CYP4B1, RCOR2, TGIF1, SOCS2, ARHGEF39, SLC25A16, ANGPT1, LOC389831, TRIM9, PTP4A3, G0S2, CCDC38, SDK2, SYNJ2, SYNDIG1L, RPS6KA2, SLC26A6, PCYT2, TMEM43, LOXL4, DHRS9, PALLD, FBLN1, SMC2, HHIP, SOX2, NLRC5, ZNF865, SIRT4, SEMA4B, CTNNAL1, ESPNL, HEY1, P3H2, MUCL1, CLIC3, ENO3, CYP3A7, PLAUR, TREM1, CGNL1, GMPPB, C2orf81, S100P, H4C1, C1orf115, COL12A1, PCYOX1L, PPA2, NAB2, LTBP3, GSTA2, AP1S3, GLUL, ASAP3, DDTL, CLU, SCML4, CFI, UNC5D, COMTD1, H4C4, PRDM16, ELK1, JAZF1, FGFR2, MLIP, ABR, NUPR1, MMS22L, TMEM139, EPHB6, ADGRG6, CDC25B, NFIA, DNAJB9, KRT5, PPIL6, OR52I1, NETO2, DPY19L2, EREG, ALDH9A1, FRMD5, GCH1, CCL20, EPHA2, PROS1, RASSF10, DOCK4, SLC6A9, SP140, UMODL1, DEPDC1, HOXB13, ALDH5A1, ANXA13, LDHD, BIRC3, SLC11A2, MYBL1, GASK1B, ROBO3, TMEM200A, DGKA, SPINK2, RHOU, DDR2, MAP3K20, KRT6B, CDC25C, IMPDH1, ODAD4, CDC45, TXNDC5, LKAAEAR1, KIF2C, UBE3B, CLCN5, CACNA1I, SH3TC1, RAD54L, SRPX2, F12, EPB41L2, TNF, BCKDHB, HLA-F, TAF15, DNAJB4, IFITM1, GRB14, L1CAM, POLR3G, AHNAK, PAX3, SLC39A8, SYTL1, LPP, TVP23A, DLX1, LGMN, NUMB, ETV5, ZNF687, GADD45B, OTOG, ELOVL5, MID1, ZNF608, CFAP96, SH2D6, HRCT1, DNAJC15, CLDN4, BOD1L2, GNG2, PDE4D, KRTAP3-3, PLAU, PITPNM3, UBE2C, PRDM12, CMTM5, RAB39B, CILP, MBD5, DDIT4L, LIPA, FXR2, PDZK1IP1, TTK, PDK4, STAC, FKBP5, CHRM3, MAP2, SERAC1, LEFTY1, IFNE, PARD6A, C6orf141, OSBPL5, EEA1, GATM, CYTIP, TUT4, RBM18, CYB5R2, VASN, CAVIN2, HK2, SNCG, CEBPG, PLPP5, GBP6, S100A9, COQ5, PRODH, HSP90B1, SEMA3D, ZBTB16, ARRDC4, OR4X1, COL13A1, DSN1, QPCT, GPR153, TMEM117, SLC30A5, TMEM266, C1QL4, NAV1, FAAP24, OR4D6, KLRD1, KRT14, CRACDL, AFP, PPBP, SLAMF8, FOSL1, MTCL1, HLA-G, OR1B1, P4HA1, FOS, ANO1, DPP9, TNFRSF11A, PARP11, KIF4A, SPATA31C2, F2, CEND1, IQSEC2, HAS2, GPRC5C, STEAP1B, TFPT, OSBP2, OLFML3, UBASH3B, POC1A, PDCD6IP, PLEKHA6, SLC29A1, SPOCD1, STIM1, ZFAND3, CRABP2, CES2, SCIMP, PCDH9, PLA2G4A, KCNF1, CHCHD10, NANOS1, CISD1, CCDC74B, TRAPPC6A, MEP1B, FN1, MUC1, TLE3, MMP24, PTGS2, HSPA13, GPRC5B, DHRS2, PCCA, MST1, ROS1, CDKN1C, GPR160, TNIP3, GPR146, ARRDC2, EFCAB12, NDUFB5, F2RL2, BCAT1, SFRP5, NRGN, TNFRSF25, RGCC, ZIK1, BDKRB1, PTPN2, CSF3, TRABD, PLAAT2, MCF2L, RCL1, HCN2, SLC1A7, EPDR1, PER1, TRIP13, ARID3B, BACH2, SHMT1, NOTCH3, ATF3, VSTM1, CNN1, DDC, NFS1, ZFP37, PTGER4, PTPRN2, FHOD3, AKAP13, TSPAN18, FAM53C, RIPK2, NKAIN3, C4BPB, OLFML2A, DLGAP5, SIRPA, RETSAT, IL40, MCM2, HSD17B4, LCAT, RNASEH2A, REP15, CENPV, BTG2, EMP1, FKBP10, NKX2-1, BEST2, DSCC1, SLC22A5, CKAP2L, LYPD6, PCDH7, IFI44L, ULBP2, LAMB3, DDX60L, KRT6C, PDLIM7, ACADSB, MUC7, NIPAL4, PKIB, SPRED1, GREB1, ARL13A, RASL11A, TMT1B, ZDHHC15, SLIT3, RIN3, NDUFC2, PPM1F, AACS, SFTPD, RAB38, NEUROG3, PIK3R2, SLC66A2, FMNL3, JUN, BIN1, CES4A, CYP24A1, PPEF1, FHL2, SCNN1B, RIMS2, TEX2, OPTN, NRG4, CD40, PLEKHO1, PCSK6, KCNJ9, MRAP2, KIR2DS2, PDP2, MMD, PCDHB6, CHAC1, RAD21L1, DECR2, ATP2A3, ZHX3, OSMR, ANKRD30A, CEP128, AKAP12, PHF20L1, ADAMTSL4, ERCC6L, ACVR1C, OSBPL7, NSG1, STEAP2, IER5, FIG4, S1PR5, IFRD1, S100A10, ORAI2, APOL6, PTPRH, SMC1A, TIPE3, FOXQ1, OCA2, VAV1, LHPP, MPZL3, HSPB1, AKR1C1, NUDT1, EPHX2, PGM5, ODF2, FAM43A, CRABP1, PRR35, STAMBPL1, PACSIN1, IFNGR1, SPATA13, PRY2, ABTB3, TJP3, SNTB1, AADAC, SULT1C3, ARMC7, VLDLR, PTGIR, AMPD3, EBI3, TRDMT1, MCTP1, FAM167A, TNRC18, BEST3, SLPI, NUF2, CH25H, BLK, APOH, HNF1A, FXYD5, STBD1, SYT1, SLC16A7, RNF207, PDE11A, VNN1, NECAB2, PTPRQ, HOXC13, MSANTD3-TMEFF1, HK1, KRT80, RBM20, EDN2, PDLIM1, TTC39C, PALMD, SIM2, GPRIN3, GADD45A, PSCA, ASPH, KIF18A, PIK3AP1, DPP4, PRR15, SPRY4, ARK2C, STAR, SH3BP2, OTUB2, AGFG2, FASN, CXCL14, PDE8B, CD53, SEZ6L2, TPPP, LTK, CSNK1E, NDE1, CA13, ATP1A1, DLL3, RUMY4, TOP2A, SYT12, EME1, NEIL3, GSN, BMP1, APOBEC3B, ASB5, MSRB1, PPFIBP2, SP4, TMEM121, CDCP1, INSYN2A, GRIA4, SMURF2, DNAH17, GSTA5, RBP7, CEP170, FMO5, CSN2, AOX1, TTYH2, CD59, SLC36A4, OTULINL, PIMREG, GPRC6A, TCN2, IFNLR1, SLC6A13, MATN2, PYCARD, MCM10, HPGD, SMPD1, GBX2, LPCAT2, LAMC2, NR4A3, ZNF624, STXBP1, NUDT10, LOX, CDCA2, SLC29A2, ARL6IP5, CCNB1, PRSS8, COX5B, ADAMTS8, MICOS10-NBL1, SH3BGRL3, MAGED4B, AKR1B10, NKX3-1, PLIN4, PTPRU, ARHGAP23, MRO, FSIP1, SQSTM1, KIR2DL2, MYL10, WDHD1, TYMS, CD74, GEM, ASB1, TRIM22, NGEF, FAM222B, TEX19, FBXW10B, SLC9A7, ACO2, FAM25A, CXCL5, WDR76, INCENP, PKDCC, SEBOX, RNF126, CAT, APOL2, NRBP2, FUCA1, LIMS2, C11orf86, PRIM2, CNTN1, IGFBP1, ABHD17C, VWDE, SLC6A14, BBS10, ITGB4, GGT5, AHNAK2, CD47, BDH2, ANKRD1, OPLAH, LYRM9, CYP27C1, CD163L1, PGC, ZMAT4, BRPF3, POLE, CATSPER1, GRHL1, PCED1B, SLC43A2, CDIP1, C4BPA, LRATD2, CSGALNACT2, EPB41L4B, ACADL, ABCA12, LTB, ADGRL1, CUX2, SLC12A4, ATP2B4, GPR155, AMPD2, GRK5, RFPL2, NUDT16, FZD4, GREM1, SYTL3, CD68, ST8SIA4, CYP4F3, ETFDH, NAV2, RIN1, FAM151A, PDGFB, IL15RA, MFGE8, EYA2, SYBU, HYI, LAYN, LBP, ANPEP, SFTA2, SAA4, WNT7B, PCOLCE2, SERPINB9, BDKRB2, PCNA, RASSF2, PDZK1, SLC23A1, AHRR, ULK4, GYS2, SCARA3, SLC44A3, IGDCC4, CENPU, FANCI, CNGA2, PLK1, PEX11A, BMAL2, HCFC2, NR4A1, MTMR11, CRYAB, DIRAS3, NUP58, CYP3A5, DOCK10, SNAI2, CCNJL, CENPA, NFE2L3, MPP2, IFIT1, SMTN, CIART, SLC51B, ABLIM2, GPC6, TPM1, MXRA7, ANGPTL1, SEMA3F, CISH, RUMY1, ADAMTS14, SDHD, PDXK, AQP9, SPATA6L, FGD4, CDKL5, ABCB6, BMP6, IFNAR2, SCN7A, KLHL29, FRMD3, C5orf34, MAP3K15, LY6K, HPR, SUSD2, CENPF, PPP1R14A, ARL5B, CD84, ASF1B, C3orf52, IDS, ARRB1, NAV3, UPK3B, PCM1, IKZF2, BUB1, DCAF5, CST5, TTC39A, CARMIL2, SHKBP1, ESCO2, GDPD3, C1RL, SLFN13, SLC45A4, IER3, RHCG, TMEM92, RGS2, KCTD14, SPA17, VEGFC, SEC24A, PEAR1, PIF1, TBC1D2B, FAM20A, ERICH5, SFXN5, AKR1B15, CENPO, CCNE2, MEGF6, TRIM47, RAB14, CLIP3, IRAK2, AHCYL1, TMED1, NRCAM, EGR1, TRIM7, INHBA, PODXL, RPL39L, BHLHE41, H2AC17, EPB41L4A, GABRA2, RRM2, NFKBID, KRT16, NXPH4, FUS, SPO11, IL7, CLK4, CALR3, HSPB8, ADD3, MGARP, C11orf96, BMF, THAP10, INSL4, ASPHD1, DSP, NIPSNAP3A, SHOX, RAB6B, SH3KBP1, AGT, CAMK1D, ABCG1, NIPSNAP3B, SNN, STAC2, PADI3, APOL3, CDC14B, ALOX15B, CACNA1G, C1orf116, ZNF697, KPNA7, HMGCR, FUT8, ANKRD22, INTS4, HMGN5, BDNF, LCE3D, SPDL1, DISC1, TPPP3, SGPP2, KCNK6, NPAS2, PTGES, POC1B, NOL4L, ATP10D, HJURP, MDK, PHOSPHO2-KLHL23, CTSS, PRSS41, CYTH4, HCAR3, TCF19, SDIM1, GCHFR, CLDN2, RHOBTB2, SLC29A3, CEP135, OLFM4, CSAD, MSLN, MCCC1, LGALSL, STAT4, F3, STOM, LETM2, FAM53B, LRP1, BCL2A1, CD83, DCLK1, FAIM, SEMA4G, TMEM131L, RAB15, SAP25, NABP1, KRT8, PYROXD2, AP1M2, SYNPO, SLCO4A1, SMARCD2, HLA-A, PIK3R1, MARVELD1, DEPTOR, CD48, CALB2, LHX6, CDKN3, ALKBH8, PLTP, CXCL2, PLCD4, SPTSSA, IGSF23, SLC45A3, FGF12, ABCA5, PLS1, TOM1L2, ALPK3, EEF2K, TRAF4, IRAK3, C5, SYCE3, CTSC, CCN2, ADAM23, CDH16, LAPTM5, RNF215, CD79B, SYTL2, CFB, SLC38A4, IRX3, HECW2, TRPM6, KCTD12, KANK2, MTSS2, MAP3K10, TMEM164, C1orf21, ARG1, STK17B, ZFP36, H4C3, ARID5B, TET1, IRGC, GFPT2, MTUS1, SIRPG, GAD1, PARP8, BATF3, MND1, MSL3, CCK, MOK, SPAG4, PIK3CG, ARHGEF37, DOP1B, CYCS, MRS2, IRF9, ADGRB2, SLC16A6, H2AC16, SLC16A3, CDC20, PPARGC1A, ITPKC, MB, KDELR3, CAMKMT, MKI67, SYNC, NRP2, COPS8, AP4M1, ATP6V0E1, KREMEN2, PLCD3, PDE7B, SLC39A10, FADS3, FYB1, FCGBP, SMIM13, ATG7, IRF7, WFIKKN2, TSLP, NDFIP2, RASSF4, RASSF9, MVK, B4GALT6, ATP10A, IL3RA, TRIM14, HS3ST1, LOC400499, ZBED3, GALNT18, RUNX3, ZFYVE19, MRPS25, MATK, STAG1, GABRA5, APLP1, TMEM190, NOVA1, OCLN, RHOBTB3, EDIL3, RIMBP3, KYAT1, L3MBTL1, EPHX1, IDO1, ECE1, KCTD19, C12orf75, DNAJC17, BIRC5, SPEF2, DUSP4, KRT19, CLCA4, ABAT, FANCD2, DHFR, PRTFDC1, TNFSF14, MSH5, SAMD4A, SESN1, KLRC4, FLVCR2, PCDHA3, HLA-C, STXBP5, GLIPR1, ADAMTS10, ARHGAP45, SFRP1, HVCN1, PLA1A, TIMM13, MILR1, GAS2, PATJ, IL6R, MCM5, APOL1, PLEK2, MFAP4, FOSB, SLC46A3, DAGLA, PIK3C2B, CAGE1, BCR, CCDC85A, GTF2IRD1, NEBL, GTSE1, SLC25A18, TESC, DEFB1, SECTM1, ATP2B1, EXT1, BHLHE40, CACNG6, SLC7A11, BAIAP2, ACSL1, TP53I3, TGFBR3, ANGPTL2, LPIN3, C6orf132, CCN1, ELOVL2, ATAD5, BCO2, TRIM58, CNRIP1, RPRD1B, GPRC5A, GSTT4, RAB37, TAGLN2, ANP32E, MAST4, KLHL30, NID1, ECHDC2, STXBP6, PDE1C, TGFBI, TBC1D8, PPP1R3C, ZNF587, HES1, IER2, TNFAIP8, PDCD4, RIPOR3, HMSD, SLC4A11, MLXIPL, NCAPG2, ZNF641, TCEA3, PTBP3, TMEM61, TSC22D3, PCDH11X, EVC2, ACSS1, FSTL1, PLA2G10, REC8, SULT1A2, WDR5B, TLR5, PCDH1, KIF22, KRABD5, CD200R1, FAM107B, ATMIN, ST6GAL1, TNC, ZNF577, HILPDA, METRN, GINS2, KAZALD1, ENGASE, CLMP, PKP2, ADCY1, MYH2, ARMC12, CYP4F8, CDH15, KCNMB4, CHRM1, FBXO9, TMEM45A, VDR, LONRF2, ZNF473, EHBP1L1, GNL3L, LBH, PRDM8, NKAIN1, S100A3, ARID5A, SLC2A3, WT1, ITGA2, RNF17, C5AR1, WDR33, PKM, IL11, CLSPN, TNS4, TRIM36, PRDM13, SIAE, KIAA0513, DSE, IGFBP6, EHF, SORT1, CHAF1A, ST3GAL6, PPP1R12B, NRG1

Column: 41467_2018_6268_MOESM4_ESM.xlsx-工作表1-Unnamed_1
Caption: Since M**2**  Supplementary Data 2
Genes (1242): CNGA2, ANKRD13B, ACSM3, KCNK5, CCL26, HK2, CGN, GADL1, CXCL8, MEP1A, SLC22A15, SHB, MOV10, MAPK13, ZNF605, MX1, PKDCC, INHBB, CD86, EEF1A2, MID1, CAPRIN2, AK4, COL7A1, ITGA2, GPX2, ABCA12, LRRN3, PRRX2, GSTO2, OLAH, TAP1, ATP8A2, SFRP4, SENP7, STC1, GALNT9, HMOX1, APOL3, CDC42BPG, COL17A1, PLAAT4, TSLP, KCTD1, FIG4, PPP2R5B, DTX3L, RAB15, CTSC, PLAUR, RAI14, PLAG1, TENM2, SERINC2, CBLN2, PRICKLE1, ARHGEF4, CDCP1, KCNJ2, HK1, CEP44, PIGR, H2AC13, CREB5, OR52M1, LGALS3BP, ZBTB12, RGS20, MMP1, HDX, TMEM158, REC8, S1PR5, OLFML3, SLC4A4, DEFB105B, HCAR3, C14orf39, FKBP10, IL31RA, TBC1D3B, ARRDC3, PDK4, ANGPTL4, TMEM132A, B3GNT5, SLC7A7, PLCXD1, KASH5, IL15RA, ADRB2, CYB5R2, CFD, GRHL3, IRF7, CASP5, ZC3H12C, DBP, NOL4L, MTUS1, NMRK1, PARP8, CIMAP1B, CYP2S1, ACSS2, DAW1, TSPO2, DDIT4L, OASL, LINGO1, MEIOC, RHOV, RAB38, IL7, PNPLA2, ANPEP, FANCD2, UBE2H, WIPI1, VPS37D, TNF, SMCO2, ITPR3, AFAP1L2, SKIDA1, AMPD3, SOCS3, NBEA, TLR3, BRPF3, EVI2A, HBEGF, GBP3, TMT1B, ACTR3C, PTGIR, POTED, ASMT, ANKRD2, ABCA1, GDA, GREM1, RIGI, RAB8B, KSR2, RAB27B, PTPRO, TMEM163, FSTL1, NPC1, FNDC3A, SERPINA3, IFI16, APOH, CACNA1I, FADS3, ASIC1, CYTH4, DNAJC3, KLRC1, SACK1A, IL1A, CCDC144A, KIF1A, DCBLD1, GPR160, FBN1, SDC4, PACSIN1, EGR1, CLEC7A, TM4SF4, CPAMD8, EXOC3L4, MT1E, IFITM1, NFE2, IGDCC4, TOM1, PORCN, NPTX1, NFKB2, LTBP2, KCNJ16, BAIAP2L2, PDE11A, FLVCR2, APOL6, CFB, SLC24A3, PIGQ, IL33, CD47, KCNG1, RERG, TFCP2L1, YPEL2, PDK1, RTKN2, NCF2, CD74, CSTB, ABLIM3, SHOX, PF4, C2orf68, SFXN5, H2AC4, OR51B6, CXCL3, CCDC85C, SQOR, C5, SLC22A4, FAM47C, MT1F, JAKMIP1, STARD13, PRR35, TUBAL3, EFHD1, ZNF880, RAB31, EPCAM, SLAIN2, COL13A1, MAP3K8, REEP2, DEPTOR, FGB, CERKL, MAP3K10, ZBED2, MREG, NEURL3, ESPNL, RUNX1, CCDC71L, SLC18B1, SYTL3, AP4M1, FEZ1, FREM1, RHOU, CCL2, HBP1, CABP7, UBQLN1, CSF3, TMC1, GZMA, SPAG4, SLITRK2, IFI44, COL9A3, MT1X, RAB27A, SBSN, DNAH17, ST3GAL3, BMP10, PGM2L1, PLIN2, EHF, OSMR, KYNU, BHLHE40, STBD1, GNL3L, PFKFB3, DEFB1, CEACAM6, BACH1, DDC, PALM2AKAP2, GNAL, UNC5D, RAB39B, SLC16A3, TAPBP, IFIT3, MPP2, MXD1, XAGE2, HOMER3, SCIMP, TRIM22, MRAP2, AMBP, STEAP1B, LMTK3, NPHS1, PHLDB2, NT5E, DDX60L, IL20RB, FOXQ1, ITIH2, SLC34A2, IFI6, PGK1, CELSR1, ZNF43, IL4R, MYO15B, NMNAT2, SLC2A6, PARP10, C3orf52, IL11, STRIP2, TUT4, ADAMTS8, RHBDL3, NTS, CASP1, SLC25A27, TLE1, MSL3, ATG4B, CES1, AQP3, ADM, EFNA1, DUSP16, ACVR1C, RELB, PTGS2, CD200R1, SORL1, PSORS1C1, PID1, LRP3, ADGRF4, FABP6, AGTRAP, C11orf96, ARHGAP31, KCNJ18, ABCB1, IFI27, AMBN, FER1L6, CHST11, PPA2, PAM, APOL4, PLCH1, ZXDC, ATP6V0D2, LHPP, CSGALNACT2, PPFIA4, INCA1, MTURN, SEMA4B, PPBP, TMEM37, SNAP25, SERPINB8, NABP1, LCN6, PTPRD, NRARP, IDO1, ZNF618, PSMB9, HNF1A, VAV3, NEXN, NKAIN1, ACSL4, SGPP2, FXYD2, OR4C45, PDE5A, AKNAD1, NAV3, AP2B1, SLC51B, PDE8B, CFAP74, EXOC8, UPRT, IGSF11, PRDM15, SAMD13, IKBKE, GCHFR, SALL1, CDH15, TMEFF2, JCAD, EPB41L1, BIK, CARD16, TNFRSF25, OGFRL1, NPY, FOSB, PCDH9, CCL5, CRYBG2, PNMA1, PROC, MGAT3, NID2, RTP3, HPD, CSN2, MED14, DPYSL5, IQSEC2, LTK, LRP1, GCNT1, GPX3, QSOX1, STEAP2, TNIP3, ABCG1, NR0B1, PCK2, SEZ6L2, ZNF124, HAGHL, VDR, RADIL, CACNA2D1, IRF1, GYPE, IFI35, IRAK2, WDR45, CLMP, MICAL2, HHIP, IL32, FURIN, SOBP, MAP4K4, SMTN, SMURF2, TRPA1, CLDN3, PLEKHN1, L1CAM, ANKRD30A, PRM2, CA2, BMF, ARHGEF15, IFI44L, CD163L1, WNT4, ZNF697, SLC14A1, COXFA4L3, GDPD3, PAX2, LAPTM5, SRGN, DSE, STEAP1, FICD, NEBL, FOS, H2AC11, EFHB, QPCT, PABPC4, CRB3, TMEM45A, EPHA3, SYCP3, DNAJB9, CLCA4, GLOD5, SLC35G2, IFNAR2, RBM24, ZNF365, ACOXL, TPM1, SLITRK6, HLA-DMB, PIK3CG, EGLN3, PAPPA, CORO2B, ANXA13, TET1, ERAP2, CPA4, PPP1R15A, ABCA10, TPBG, NEDD4, DDX60, PREX1, DNAH5, PTAFR, UNC13D, RRAD, INPP1, PPP1R1C, CDKN1C, TAS2R20, BRWD1, TMEM165, TGM2, ATP10A, GSTT4, DAGLA, CREBL2, ANKZF1, NPR1, CD79B, ZNF367, SSC5D, CD55, HIP1R, ZC3H12A, SEC24D, CXCR1, TMC8, KCNV1, C3, SGK2, ABRA, RNF144B, NTRK3, NUMB, SPP1, PI15, SPATS1, CP, BHLHE41, KIAA1217, CALHM6, SOX15, GRIN2C, ELK1, GREM2, NFKBID, SLCO2B1, ANGPT1, MYH2, RALYL, PDZK1IP1, SCG5, ATG7, VEGFC, NFKBIA, HLA-B, KRT34, DRC10, LIN7A, SETDB2, RRM2, G0S2, JUN, ST3GAL1, CCDC9B, TMC2, COL6A5, SCN7A, RBP4, MUC1, PTPRH, ICAM1, MFSD2A, SOD2, ITGA5, SAMD9L, ATRIP, XDH, SLITRK5, SP100, DEFB121, PPP1R14C, FCRL5, SDCCAG8, CLEC5A, CCDC34, EML4, P4HA3, ECM1, VGF, GRM6, CENPB, TBX2, VSTM2B, TMPRSS3, SELENBP1, GM2A, CDA, BAMBI, HIF1A, TCIM, PLEKHG5, HOXA13, AKR1B10, CREG2, DPF3, B2M, MCL1, CTNS, XAF1, EDNRB, UBE2E1, CLTRN, EPHB2, PFKFB4, AS3MT, AKR1B15, SLC16A6, CD38, SPOCD1, ALDOC, PARP12, CD84, ZFYVE19, SNX33, RNF180, TBX1, FAM149A, KRABD5, FBXO40, ZPLD1, MSC, PLAU, CXCL2, C5orf47, PPP1R17, GTF2H4, SLC3A1, VEGFA, IL17RB, FOXL1, CCL20, TGFA, PARP3, FAXC, QRFP, SERPINB3, MYZAP, FBXL19, EBF1, CYP39A1, CADM2, KLRC4, TMEM240, PSAPL1, IL1B, GBP5, MTAP, VAV1, LIMA1, ST6GAL2, CIB1, SAT1, KLHL29, ALOX5AP, ICAM4, MTSS2, TNFAIP3, CAMK2D, PLSCR2, SALL2, ARHGAP29, JUNB, IER3, KLRD1, BST2, ACO1, FXR2, SERPINB4, FHOD3, GNAZ, DYDC1, CEBPB, ARHGAP30, RCOR2, BDKRB1, PLCE1, ANXA8L1, SOX21, FGL1, CTSO, PPEF1, TNC, H4C4, RGS9BP, BIRC3, GCH1, DUSP6, IRGC, IRF9, KCNC4, STAT1, C2orf78, CSAD, DOK7, PROSER2, CHRNA3, SACK1C, ULK2, FBXO32, ADRA1D, ARHGAP15, RAB26, STAT5A, TRIM31, ZBED3, CYP4F3, EFNA3, BCAS1, SPO11, KIR3DL2, GLIPR1, C1orf116, B4GALT6, RUNX2, FBXL22, COL4A6, UBE2L6, PNLDC1, GFRA1, GBP2, CTSB, ANKRD6, IL18R1, TFPI, KREMEN2, PINK1, C1orf141, GJB6, ZNF506, WDR5B, TNFRSF9, H4C5, GSTM2, NAB1, GRAMD1A, POU5F1, SIRPG, HMGA2, ZNF850, PRSS23, S100A4, NCOA7, RUNX3, SCN1B, BCAR3, IGFBP1, IFIH1, TSPAN18, KRT27, CCBE1, RAB9A, OTUD7A, EOMES, KANK4, ICMT, SPX, IL36A, AR, KHK, SGCD, TMEM229B, IGFBP3, SP140, RASSF10, HPS3, PLXND1, ANTXR2, DOCK4, OTOG, RFTN1, NOG, LTB, PDE4A, DKK1, APOC1, CSF2RA, MUC5B, NOSTRIN, SLPI, ULBP1, GLTP, PDE1C, GREB1, UNC80, CBS, MAP3K19, KRT4, TRIM36, TFAP2A, ANKRD22, TSPAN19, C1R, SERPINE1, PCDHAC2, TAFA5, CTSV, IL10RA, RIPOR3, SH3TC1, CAND2, C6orf58, VNN1, DNAJA4, PADI2, CXXC4, SULF2, CPNE4, PTGES, EPB41L4A, CAMK1D, CHRM3, SERPINB9, PTPRF, APC2, AOX1, STC2, C1QTNF1, GJA1, NNMT, NOTCH3, INSL4, ANXA10, TMEM120B, EPAS1, ARPC5, TAGLN2, RAB7B, NFKBIZ, NDRG1, RNASE7, HLA-G, NAMPT, SYT8, GLIS2, TXNIP, PEAR1, FGFR1, ZNF114, RASSF9, ADAM21, PARVG, SH3GL3, KCNAB2, CSF1, PTPRU, HAUS3, TPPP, MED13L, GFOD1, GALNT2, SCML4, CNTNAP3, STK17A, SGK1, MILR1, KDM6B, ERVV-2, ISG15, RAB3B, HLA-E, FKBP5, ABHD6, SPEG, SLC26A9, SAA1, ENHO, BNC2, UBD, PLIN4, PSME1, ATF3, MB, RDH16, HSD11B1, EPHA4, EXT1, TANC2, TAP2, CLDN1, ATOSB, AP1S2, PITX2, FKTN, OLFML2A, ULBP2, TAPBPL, CCDC85A, ETS1, RNFT2, MCTP1, INHBA, RNF43, OR10S1, CRYZL1, BNIP3L, CA11, LOXL2, GABRA2, DNER, CXCL5, TSPAN7, MT-ND6, P4HA2, HLA-F, CA13, GSDME, CXXC5, ALOX12, CCDC74B, PLD5, SMAD6, MARCO, CHST2, SAA4, PAPSS2, ACBD4, PLCXD3, FOXJ1, FAM167A, LRPAP1, PDLIM7, PRDM5, GOLGA7B, PPARGC1A, DKK4, MCC, MYL2, GTPBP2, PNRC1, MAP2, CSF1R, PSPC1, H1-3, NKX3-2, PCYOX1L, SPATA31C2, ZNF749, HHIPL2, DOK4, HCN4, PGM5, ZNF577, NBPF10, ACSBG2, CHD6, CXCL1, CCN5, LAMC2, ZDHHC23, LRRC37A3, IFIT2, H4C13, SEMA3D, MAP3K13, HELZ2, MAP10, SH3BGRL3, CPLX2, GABARAPL1, NSD2, SCARA3, EBF2, BMP7, TAGLN, MICALL1, COBL, ANXA6, TRIM58, PLCB1, VNN2, RDM1, SLC25A37, EPN3, LHX2, KCNE5, ID2, FOXN4, TRIM21, SYT6, NKX3-1, APP, SLC17A2, MT1B, NUDT10, TMEM156, H4C1, CDC42EP2, SLC22A11, TMEM47, RBFOX3, TIPARP, SYNDIG1L, SAMD4A, DGAT2, SLC46A3, IL36RN, KDM3A, POPDC3, HS6ST1, CLEC4E, SH2D2A, SORCS2, ZSWIM6, ASS1, SYTL2, FRMD5, PATJ, RNF17, FGFR3, POLR2M, IL6, NDE1, TREM1, TBC1D21, EREG, MT2A, C16orf86, HLA-C, ABAT, STXBP4, SBK1, SH2D3C, SLC6A14, CA8, TP53INP2, LDHA, ODAPH, ZNF687, CCR8, NUPR1, HR, MATK, BCL2L10, DAND5, TLR4, ATP8B3, TWIST2, IFNGR1, ZYX, CLIC4, CD28, CRH, BPIFB1, FGF13, FLT3LG, RHCG, IRS2, GAS6, PLEKHG7, GBP1, NUBPL, MNS1, ODAD1, KCTD19, KLRC3, E2F2, TNNC1, HSPA6, STX1B, SLC9A2, BTN3A2, ARRB1, STK32B, IFFO1, HIVEP2, FRMD6, FGF14, ITGB3, CFAP96, LCE3D, GDNF, MANSC4, KAZALD1, SMOX, BMAL2, SLC39A8, TNIP1, INPP5D, CACNA1C, ZNF483, CST8, HLA-A, WDR33, NRP2, ASB2, ADRA1B, VEPH1, COL21A1, PTX3, CACNA1H, SPRY4, MOV10L1, RHO, ABCB6, MT1H, PSMB8, NRIP3, CRIM1, CNTNAP3B, CD68, CRLF2, STAR, CMTM5, BTN3A1, H2BC21, NLRC5, FGG, DSC2, HYDIN, RGMA, DEPDC7, ARL13A, BCL2A1, PAX7, NFE2L3, CCDC7, TRAF3IP3, KLHL24, PDP1, SLC16A2, SPON2, GRB10, CHRDL2, BMP5, SSPN, PARP9, C1QTNF6, OAF, PPP1R13L, CD40, TMOD1, APOL2, EMB, PLOD2, CASP4, FOSL2, RAP1GAP, CA9, PRDM8, WFIKKN2, F3, ITPR2, ZSWIM4, PLPP3, ITGB8, DRAM1, FRAS1, MAP2K6, PML, XKRX, C1S, SLC6A15, GFPT2, CITED2, EBI3, CCDC3, FRG2B, CPS1, SFTPA1, KCTD6, GLRX, SERPINF1, PLEK2, HOGA1, PI3, RANBP2, LRMDA, DDIT4, ASNS, OMD, MAP3K5, IL1RAP, ADGRG2, CDH1, OR1B1, ENTPD8, AXIN2, SPC24, TRANK1, METRN, SPATA12, RFX8, SP140L, KRT1, TPH2, LAMB3, QTMAN, CCN2, MAST4, BDKRB2, BRI3, THY1, PRY2, HS3ST6, FANCA, H3C2, PLEKHH2, DHX57, LETM2, ANO1, RASA4, LCN2, AADAC, BATF2, TAF15, MAFF, BMPER, CSF2, ZNF585A, TMPO, ZNF713, GSAP, ENPP2, ADGRV1, TERT, RAET1E, GLI1, AKT2, TIMP1, SSX7, RAD21L1, UBA7, CTSS, RTP4, SLC15A3, PATL2, TNFSF14, ZFAND3, DHRS9, MMAA, SAA2, MT1A
